Paper: PMC11552689
Gene lists read by software from the paper's tables and supplementary files (Rummagene). Names were converted to human gene symbols, whatever the organism studied; row order is not kept.

Column: NIHMS2031431-supplement-Tables_-_Lawrence.xlsx-TableS5-Unnamed_1
Genes (66): GANC SPCS1 PCDHA8 VAC14 NEK4 HTR6 LMAN2L RPL29 GGNBP2 PGBD1 PSORS1C1 MCHR1 NMB PC CNNM4 PPM1M CILP2 PACS1 DHRS11 GNL3 PRSS16 MRM2 CACNA1C ZSCAN9 WDR82 RPRD2 FADS1 PCDHA13 ZMAT2 CDAN1 ZSCAN2 CTSF BBS10 RASGRP1 LRTM2 WDR73 PLEC ZNF707 MYO19 FLOT1 TSSK6 TMCO6 STAU1 PACSIN2 CACNA1B HAPLN4 ASB16 SLPI SLC44A2 BLTP1 TTLL1 SAXO4 ATP13A1 LRFN4 GLYCTK MRPS33 FADS3 ZNHIT3 PIGW GLT8D1 LRRFIP2 ZDHHC24 LRRC57 SFMBT1 LOC124902694 ADD3

Column: NIHMS2031431-supplement-Tables_-_Lawrence.xlsx-TableS7-Unnamed_1
Genes (25): LMAN2L XPNPEP3 FLOT1 FADS3 GLYCTK CTSF NMB PGBD1 PACS1 LRRFIP2 WDR73 GNL3 CILP2 HAPLN4 TSSK6 PLEC WDR82 MCHR1 PRSS16 FADS1 ZSCAN9 ADD3 ZSCAN2 LRTM2 RPL29

Column: NIHMS2031431-supplement-Tables_-_Lawrence.xlsx-TableS8-Unnamed_1
Genes (5): KANSL1 MYO19 TTC27 ZNF641 DHRS11
